Paper: PMC6419526 (part 3 of 3)
Gene lists read by software from the paper's tables and supplementary files (Rummagene). Names were converted to human gene symbols, whatever the organism studied; row order is not kept.

Column: Table_2.xlsx-RNAseq_coexpression_modules-Unnamed_130
Caption: explained in Discussion section. Genes list within each mRNA-seq, miRNA-seq module is provided in **Supplementary Material**  Click here for additional data file
Genes (5): APC, CCT7, CD7, PPP1R12C, SLIT2

Column: Table_2.xlsx-RNAseq_coexpression_modules-Unnamed_131
Caption: explained in Discussion section. Genes list within each mRNA-seq, miRNA-seq module is provided in **Supplementary Material**  Click here for additional data file
Genes (5): CCT4, CD52, IRF3, PIK3C2A, ZEB1

Column: Table_2.xlsx-RNAseq_coexpression_modules-Unnamed_132
Caption: explained in Discussion section. Genes list within each mRNA-seq, miRNA-seq module is provided in **Supplementary Material**  Click here for additional data file
Genes (5): ARHGEF1, HEATR5A, PODN, SPOCK2, WDR12

Column: Table_2.xlsx-RNAseq_coexpression_modules-Unnamed_133
Caption: explained in Discussion section. Genes list within each mRNA-seq, miRNA-seq module is provided in **Supplementary Material**  Click here for additional data file
Genes (5): DNAJC13, LRRC32, NOP58, SPP1, ZNF513

Column: Table_2.xlsx-RNAseq_coexpression_modules-Unnamed_134
Caption: explained in Discussion section. Genes list within each mRNA-seq, miRNA-seq module is provided in **Supplementary Material**  Click here for additional data file
Genes (5): ADGRA2, HACD3, MIB2, NIFK, SLC11A1

Column: Table_2.xlsx-RNAseq_coexpression_modules-Unnamed_136
Caption: explained in Discussion section. Genes list within each mRNA-seq, miRNA-seq module is provided in **Supplementary Material**  Click here for additional data file
Genes (5): HK3, QTRT1, RAB11A, TGFBI, ZC3H15

Column: Table_2.xlsx-RNAseq_coexpression_modules-Unnamed_137
Caption: explained in Discussion section. Genes list within each mRNA-seq, miRNA-seq module is provided in **Supplementary Material**  Click here for additional data file
Genes (5): BCAT1, CACTIN, HSPD1, LCMT2, LILRA6

Column: Table_2.xlsx-RNAseq_coexpression_modules-Unnamed_138
Caption: explained in Discussion section. Genes list within each mRNA-seq, miRNA-seq module is provided in **Supplementary Material**  Click here for additional data file
Genes (5): C5AR1, CROCC, LEO1, PLAU, POLR2D

Column: Table_2.xlsx-RNAseq_coexpression_modules-Unnamed_139
Caption: explained in Discussion section. Genes list within each mRNA-seq, miRNA-seq module is provided in **Supplementary Material**  Click here for additional data file
Genes (5): ARPP19, CD68, COL11A1, PSMD14, SUGP1

Column: Table_2.xlsx-RNAseq_coexpression_modules-Unnamed_140
Caption: explained in Discussion section. Genes list within each mRNA-seq, miRNA-seq module is provided in **Supplementary Material**  Click here for additional data file
Genes (5): COL12A1, HAVCR2, PNO1, SPG11, ZNF653

Column: Table_2.xlsx-RNAseq_coexpression_modules-Unnamed_141
Caption: explained in Discussion section. Genes list within each mRNA-seq, miRNA-seq module is provided in **Supplementary Material**  Click here for additional data file
Genes (5): ITGA11, PILRA, SPPL2B, SUV39H2, USP8

Column: Table_2.xlsx-RNAseq_coexpression_modules-Unnamed_142
Caption: explained in Discussion section. Genes list within each mRNA-seq, miRNA-seq module is provided in **Supplementary Material**  Click here for additional data file
Genes (5): COL10A1, GTPBP4, NCF2, NFKBIL1, UBR1

Column: Table_2.xlsx-RNAseq_coexpression_modules-Unnamed_143
Caption: explained in Discussion section. Genes list within each mRNA-seq, miRNA-seq module is provided in **Supplementary Material**  Click here for additional data file
Genes (5): CENPF, ITGBL1, OGFR, SLC7A7, UBE3A

Column: Table_2.xlsx-RNAseq_coexpression_modules-Unnamed_144
Caption: explained in Discussion section. Genes list within each mRNA-seq, miRNA-seq module is provided in **Supplementary Material**  Click here for additional data file
Genes (5): FGF14, LAPTM5, PARPBP, SART1, ZSCAN29

Column: Table_2.xlsx-RNAseq_coexpression_modules-Unnamed_145
Caption: explained in Discussion section. Genes list within each mRNA-seq, miRNA-seq module is provided in **Supplementary Material**  Click here for additional data file
Genes (5): ARFRP1, FCER1G, OMD, RNF111, TMEM183A

Column: Table_2.xlsx-RNAseq_coexpression_modules-Unnamed_146
Caption: explained in Discussion section. Genes list within each mRNA-seq, miRNA-seq module is provided in **Supplementary Material**  Click here for additional data file
Genes (5): AQR, CCN1, CD86, SNRPE, ZNF628

Column: Table_2.xlsx-RNAseq_coexpression_modules-Unnamed_147
Caption: explained in Discussion section. Genes list within each mRNA-seq, miRNA-seq module is provided in **Supplementary Material**  Click here for additional data file
Genes (5): CCN2, LAIR1, TIMM17A, XAB2, ZNF770

Column: Table_2.xlsx-RNAseq_coexpression_modules-Unnamed_148
Caption: explained in Discussion section. Genes list within each mRNA-seq, miRNA-seq module is provided in **Supplementary Material**  Click here for additional data file
Genes (5): CACYBP, CAVIN1, GOLM2, LILRB4, ZNF414

Column: Table_2.xlsx-RNAseq_coexpression_modules-Unnamed_149
Caption: explained in Discussion section. Genes list within each mRNA-seq, miRNA-seq module is provided in **Supplementary Material**  Click here for additional data file
Genes (5): CKS1B, LILRB2, POLRMT, TAGLN, TRPM7

Column: Table_2.xlsx-RNAseq_coexpression_modules-Unnamed_150
Caption: explained in Discussion section. Genes list within each mRNA-seq, miRNA-seq module is provided in **Supplementary Material**  Click here for additional data file
Genes (5): APBA3, CSNK1G1, LRRC25, NEK2, TGFB1I1

Column: Table_2.xlsx-RNAseq_coexpression_modules-Unnamed_151
Caption: explained in Discussion section. Genes list within each mRNA-seq, miRNA-seq module is provided in **Supplementary Material**  Click here for additional data file
Genes (5): ACTA2, CDC37, ITGAX, RAE1, RFX7

Column: Table_2.xlsx-RNAseq_coexpression_modules-Unnamed_152
Caption: explained in Discussion section. Genes list within each mRNA-seq, miRNA-seq module is provided in **Supplementary Material**  Click here for additional data file
Genes (5): AFF4, BRAT1, CNN1, CSTF1, ITGB2

Column: Table_2.xlsx-RNAseq_coexpression_modules-Unnamed_153
Caption: explained in Discussion section. Genes list within each mRNA-seq, miRNA-seq module is provided in **Supplementary Material**  Click here for additional data file
Genes (5): KLF16, LILRB1, LIMS2, MOCS3, UEVLD

Column: Table_2.xlsx-RNAseq_coexpression_modules-Unnamed_154
Caption: explained in Discussion section. Genes list within each mRNA-seq, miRNA-seq module is provided in **Supplementary Material**  Click here for additional data file
Genes (5): DPM1, E4F1, FNIP1, MYL9, SPI1

Column: Table_2.xlsx-RNAseq_coexpression_modules-Unnamed_155
Caption: explained in Discussion section. Genes list within each mRNA-seq, miRNA-seq module is provided in **Supplementary Material**  Click here for additional data file
Genes (5): C1QC, CSE1L, DNAJB14, LMOD1, ZNF775

Column: Table_2.xlsx-RNAseq_coexpression_modules-Unnamed_156
Caption: explained in Discussion section. Genes list within each mRNA-seq, miRNA-seq module is provided in **Supplementary Material**  Click here for additional data file
Genes (5): DMXL1, DSN1, HCK, MRGPRF, STK11

Column: Table_2.xlsx-RNAseq_coexpression_modules-Unnamed_157
Caption: explained in Discussion section. Genes list within each mRNA-seq, miRNA-seq module is provided in **Supplementary Material**  Click here for additional data file
Genes (5): CYTH4, EPN1, NDN, PJA2, UBE2V1

Column: Table_2.xlsx-RNAseq_coexpression_modules-Unnamed_158
Caption: explained in Discussion section. Genes list within each mRNA-seq, miRNA-seq module is provided in **Supplementary Material**  Click here for additional data file
Genes (5): DACT3, LMBRD2, NCLN, RNF114, TRPV2

Column: Table_2.xlsx-RNAseq_coexpression_modules-Unnamed_159
Caption: explained in Discussion section. Genes list within each mRNA-seq, miRNA-seq module is provided in **Supplementary Material**  Click here for additional data file
Genes (5): BDP1, C1QB, CSNK1G2, PHLDB1, RAB5IF

Column: Table_2.xlsx-RNAseq_coexpression_modules-Unnamed_160
Caption: explained in Discussion section. Genes list within each mRNA-seq, miRNA-seq module is provided in **Supplementary Material**  Click here for additional data file
Genes (5): CDC34, HIC1, MNDA, PEDS1, SKIC3

Column: Table_2.xlsx-RNAseq_coexpression_modules-Unnamed_161
Caption: explained in Discussion section. Genes list within each mRNA-seq, miRNA-seq module is provided in **Supplementary Material**  Click here for additional data file
Genes (5): CD33, NOL10, TMEM204, UQCRQ, VPS13C

Column: Table_2.xlsx-RNAseq_coexpression_modules-Unnamed_162
Caption: explained in Discussion section. Genes list within each mRNA-seq, miRNA-seq module is provided in **Supplementary Material**  Click here for additional data file
Genes (5): AIF1, COX7C, CPSF3, DENND4A, PDLIM7

Column: Table_2.xlsx-RNAseq_coexpression_modules-Unnamed_163
Caption: explained in Discussion section. Genes list within each mRNA-seq, miRNA-seq module is provided in **Supplementary Material**  Click here for additional data file
Genes (5): ATP5MC2, CLEC11A, GPN1, MS4A6A, WDFY3

Column: Table_2.xlsx-RNAseq_coexpression_modules-Unnamed_164
Caption: explained in Discussion section. Genes list within each mRNA-seq, miRNA-seq module is provided in **Supplementary Material**  Click here for additional data file
Genes (5): BLTP1, C3AR1, KCMF1, MYG1, PRICKLE1

Column: Table_2.xlsx-RNAseq_coexpression_modules-Unnamed_165
Caption: explained in Discussion section. Genes list within each mRNA-seq, miRNA-seq module is provided in **Supplementary Material**  Click here for additional data file
Genes (5): APBB1IP, ARHGAP28, HIGD2A, IL6ST, MEMO1

Column: Table_2.xlsx-RNAseq_coexpression_modules-Unnamed_166
Caption: explained in Discussion section. Genes list within each mRNA-seq, miRNA-seq module is provided in **Supplementary Material**  Click here for additional data file
Genes (5): GCC2, NEXN, PHPT1, SELPLG, TUBG1

Column: Table_2.xlsx-RNAseq_coexpression_modules-Unnamed_167
Caption: explained in Discussion section. Genes list within each mRNA-seq, miRNA-seq module is provided in **Supplementary Material**  Click here for additional data file
Genes (5): BOD1L1, HSPG2, MRPL54, PSMC3IP, TIPE2

Column: Table_2.xlsx-RNAseq_coexpression_modules-Unnamed_168
Caption: explained in Discussion section. Genes list within each mRNA-seq, miRNA-seq module is provided in **Supplementary Material**  Click here for additional data file
Genes (5): HROB, PLEKHO2, SPHK1, YJU2, ZKSCAN1

Column: Table_2.xlsx-RNAseq_coexpression_modules-Unnamed_169
Caption: explained in Discussion section. Genes list within each mRNA-seq, miRNA-seq module is provided in **Supplementary Material**  Click here for additional data file
Genes (5): E2F1, KIFC3, NDUFB4, SLA, ZNF106

Column: Table_2.xlsx-RNAseq_coexpression_modules-Unnamed_170
Caption: explained in Discussion section. Genes list within each mRNA-seq, miRNA-seq module is provided in **Supplementary Material**  Click here for additional data file
Genes (5): COX17, HIPK1, SAMSN1, TUBB6, WDR3

Column: Table_2.xlsx-RNAseq_coexpression_modules-Unnamed_171
Caption: explained in Discussion section. Genes list within each mRNA-seq, miRNA-seq module is provided in **Supplementary Material**  Click here for additional data file
Genes (5): COX6A1, CREBRF, FSCN1, NCF1, TTF2

Column: Table_2.xlsx-RNAseq_coexpression_modules-Unnamed_172
Caption: explained in Discussion section. Genes list within each mRNA-seq, miRNA-seq module is provided in **Supplementary Material**  Click here for additional data file
Genes (5): CAVIN3, DCLRE1B, HLA-DPA1, RNF181, ZNF791

Column: Table_2.xlsx-RNAseq_coexpression_modules-Unnamed_173
Caption: explained in Discussion section. Genes list within each mRNA-seq, miRNA-seq module is provided in **Supplementary Material**  Click here for additional data file
Genes (5): CENPI, FHL3, HECTD1, MARCO, UBL5

Column: Table_2.xlsx-RNAseq_coexpression_modules-Unnamed_174
Caption: explained in Discussion section. Genes list within each mRNA-seq, miRNA-seq module is provided in **Supplementary Material**  Click here for additional data file
Genes (5): ASH1L, CCL18, CLSPN, COX6B1, TPM2

Column: Table_2.xlsx-RNAseq_coexpression_modules-Unnamed_175
Caption: explained in Discussion section. Genes list within each mRNA-seq, miRNA-seq module is provided in **Supplementary Material**  Click here for additional data file
Genes (5): BCL2A1, CDC42EP5, NDUFA1, PRR11, ZKSCAN8

Column: Table_2.xlsx-RNAseq_coexpression_modules-Unnamed_176
Caption: explained in Discussion section. Genes list within each mRNA-seq, miRNA-seq module is provided in **Supplementary Material**  Click here for additional data file
Genes (5): COX5B, IL4I1, KNL1, PHC3, RARRES2

Column: Table_2.xlsx-RNAseq_coexpression_modules-Unnamed_177
Caption: explained in Discussion section. Genes list within each mRNA-seq, miRNA-seq module is provided in **Supplementary Material**  Click here for additional data file
Genes (5): AKAP11, DEK, NDUFB11, SLAMF8, VGLL3

Column: Table_2.xlsx-RNAseq_coexpression_modules-Unnamed_178
Caption: explained in Discussion section. Genes list within each mRNA-seq, miRNA-seq module is provided in **Supplementary Material**  Click here for additional data file
Genes (5): C19orf53, CDKAL1, EEA1, FILIP1L, GIMAP7

Column: Table_2.xlsx-RNAseq_coexpression_modules-Unnamed_179
Caption: explained in Discussion section. Genes list within each mRNA-seq, miRNA-seq module is provided in **Supplementary Material**  Click here for additional data file
Genes (5): GIMAP5, NDUFB8, NOX4, PRIM2, SEC16A

Column: Table_2.xlsx-RNAseq_coexpression_modules-Unnamed_180
Caption: explained in Discussion section. Genes list within each mRNA-seq, miRNA-seq module is provided in **Supplementary Material**  Click here for additional data file
Genes (5): C9orf152, ELOF1, MFNG, PHACTR2, SRPK1

Column: Table_2.xlsx-RNAseq_coexpression_modules-Unnamed_181
Caption: explained in Discussion section. Genes list within each mRNA-seq, miRNA-seq module is provided in **Supplementary Material**  Click here for additional data file
Genes (5): GALNT7, GUK1, HIVEP2, PLEKHM2, XPO5

Column: Table_2.xlsx-RNAseq_coexpression_modules-Unnamed_182
Caption: explained in Discussion section. Genes list within each mRNA-seq, miRNA-seq module is provided in **Supplementary Material**  Click here for additional data file
Genes (5): FOXA1, LIMS1, NDUFS6, NECAP2, RRP1B

Column: Table_2.xlsx-RNAseq_coexpression_modules-Unnamed_183
Caption: explained in Discussion section. Genes list within each mRNA-seq, miRNA-seq module is provided in **Supplementary Material**  Click here for additional data file
Genes (5): GART, MACF1, SMIM14, VAMP8, VASH1

Column: Table_2.xlsx-RNAseq_coexpression_modules-Unnamed_184
Caption: explained in Discussion section. Genes list within each mRNA-seq, miRNA-seq module is provided in **Supplementary Material**  Click here for additional data file
Genes (5): ATP8B1, CDKL5, OST4, PALD1, SRSF1

Column: Table_2.xlsx-RNAseq_coexpression_modules-Unnamed_185
Caption: explained in Discussion section. Genes list within each mRNA-seq, miRNA-seq module is provided in **Supplementary Material**  Click here for additional data file
Genes (5): NDUFB2, PLXNC1, SCARF1, SRSF10, TMEM87B

Column: Table_2.xlsx-RNAseq_coexpression_modules-Unnamed_186
Caption: explained in Discussion section. Genes list within each mRNA-seq, miRNA-seq module is provided in **Supplementary Material**  Click here for additional data file
Genes (5): ADAMTS12, CERS6, GIMAP1, MRPS24, XPO1

Column: Table_2.xlsx-RNAseq_coexpression_modules-Unnamed_187
Caption: explained in Discussion section. Genes list within each mRNA-seq, miRNA-seq module is provided in **Supplementary Material**  Click here for additional data file
Genes (5): CACNA2D1, GRAP, LMNB2, LRBA, POLR2I

Column: Table_2.xlsx-RNAseq_coexpression_modules-Unnamed_188
Caption: explained in Discussion section. Genes list within each mRNA-seq, miRNA-seq module is provided in **Supplementary Material**  Click here for additional data file
Genes (5): CHAF1A, PRKG1, RASEF, SH2D3C, TRIR

Column: Table_2.xlsx-RNAseq_coexpression_modules-Unnamed_189
Caption: explained in Discussion section. Genes list within each mRNA-seq, miRNA-seq module is provided in **Supplementary Material**  Click here for additional data file
Genes (5): CDT1, LYL1, PDE3A, RAB27B, RFXANK

Column: Table_2.xlsx-RNAseq_coexpression_modules-Unnamed_190
Caption: explained in Discussion section. Genes list within each mRNA-seq, miRNA-seq module is provided in **Supplementary Material**  Click here for additional data file
Genes (5): ABI3, BAX, ELK3, MCM7, RAD50

Column: Table_2.xlsx-RNAseq_coexpression_modules-Unnamed_191
Caption: explained in Discussion section. Genes list within each mRNA-seq, miRNA-seq module is provided in **Supplementary Material**  Click here for additional data file
Genes (5): ARID2, IFFO1, PKMYT1, TAX1BP3, UNC93B1

Column: Table_2.xlsx-RNAseq_coexpression_modules-Unnamed_192
Caption: explained in Discussion section. Genes list within each mRNA-seq, miRNA-seq module is provided in **Supplementary Material**  Click here for additional data file
Genes (5): GMFG, NKRF, PLSCR3, POLK, TCIRG1

Column: Table_2.xlsx-RNAseq_coexpression_modules-Unnamed_193
Caption: explained in Discussion section. Genes list within each mRNA-seq, miRNA-seq module is provided in **Supplementary Material**  Click here for additional data file
Genes (5): ANKRD13D, DKC1, ERBIN, HLA-DPB1, MRTFA

Column: Table_2.xlsx-RNAseq_coexpression_modules-Unnamed_194
Caption: explained in Discussion section. Genes list within each mRNA-seq, miRNA-seq module is provided in **Supplementary Material**  Click here for additional data file
Genes (5): CYB5R3, LST1, PPP1CA, SMAD5, TIMM8A

Column: Table_2.xlsx-RNAseq_coexpression_modules-Unnamed_195
Caption: explained in Discussion section. Genes list within each mRNA-seq, miRNA-seq module is provided in **Supplementary Material**  Click here for additional data file
Genes (5): PLCB2, SUN2, TMEM134, TOGARAM1, TRAIP

Column: Table_2.xlsx-RNAseq_coexpression_modules-Unnamed_196
Caption: explained in Discussion section. Genes list within each mRNA-seq, miRNA-seq module is provided in **Supplementary Material**  Click here for additional data file
Genes (5): CDC42EP1, CORO1B, GOLGB1, POC1A, POU2AF1

Column: Table_2.xlsx-RNAseq_coexpression_modules-Unnamed_197
Caption: explained in Discussion section. Genes list within each mRNA-seq, miRNA-seq module is provided in **Supplementary Material**  Click here for additional data file
Genes (5): CDK2AP2, FCRL5, NRDC, SMTN, TRIP11

Column: Table_2.xlsx-RNAseq_coexpression_modules-Unnamed_198
Caption: explained in Discussion section. Genes list within each mRNA-seq, miRNA-seq module is provided in **Supplementary Material**  Click here for additional data file
Genes (5): BRMS1, BTF3L4, CD79A, PPM1F, ZNF678

Column: Table_2.xlsx-RNAseq_coexpression_modules-Unnamed_201
Caption: explained in Discussion section. Genes list within each mRNA-seq, miRNA-seq module is provided in **Supplementary Material**  Click here for additional data file
Genes (5): CCS, IRF4, PDLIM2, SENP5, TMPO

Column: Table_2.xlsx-RNAseq_coexpression_modules-Unnamed_202
Caption: explained in Discussion section. Genes list within each mRNA-seq, miRNA-seq module is provided in **Supplementary Material**  Click here for additional data file
Genes (5): CKAP2, FBXO45, NDUFV1, SLAMF7, SPON2

Column: Table_2.xlsx-RNAseq_coexpression_modules-Unnamed_203
Caption: explained in Discussion section. Genes list within each mRNA-seq, miRNA-seq module is provided in **Supplementary Material**  Click here for additional data file
Genes (5): BORA, COL16A1, LAX1, LSG1, RAD9A

Column: Table_2.xlsx-RNAseq_coexpression_modules-Unnamed_204
Caption: explained in Discussion section. Genes list within each mRNA-seq, miRNA-seq module is provided in **Supplementary Material**  Click here for additional data file
Genes (5): CD38, DIAPH3, OPA1, PODNL1, TEDC1

Column: Table_2.xlsx-RNAseq_coexpression_modules-Unnamed_205
Caption: explained in Discussion section. Genes list within each mRNA-seq, miRNA-seq module is provided in **Supplementary Material**  Click here for additional data file
Genes (5): CD1E, FASTKD4, FYTTD1, IFFO1, MSH6
